Gene lists read by software from the paper's tables and supplementary files (Rummagene). Names were converted to human gene symbols, whatever the organism studied; row order is not kept.

Genes (79): POSTN, SPP1, BDNF, SERPINE2, MEST, TIMP1, GJA1, IL6, PCOLCE2, COL11A1, LOXL1, SFRP4, ITGAV, MMP14, FBLN5, FGF2, FERMT2, PTX3, MXRA5, MATN3, PLOD2, COL3A1, IGFBP2, SGCG, THY1, MCM7, PMP22, FAP, ADAM12, SLIT2, TNC, ECM1, CCN1, NT5E, GREM1, PRSS2, CADM1, PDLIM4, LOXL2, SERPINH1, COL5A2, GADD45B, CCN2, MMP1, VIM, VCAN, COL1A1, SLIT3, NTM, TFPI2, IGFBP3, SPOCK1, SCG2, ITGA2, CALU, MMP3, BASP1, CDH2, ABI3BP, CRLF1, PTHLH, THBS2, DCN, COL1A2, CXCL12, ECM2, COL7A1, MYLK, COL5A1, PFN2, TGFBR3, TIMP3, COL6A3, FBLN1, CTHRC1, LRRC15, SLC6A8, COMP, MYL9
Column: tcr-14-08-4989-supplementary.pdf-1-Gene

Paper: PMC12432770
